Paper: PMC7062912
Source: Rummagene, which extracts columns of genes from supplementary tables. Genes are given as human symbols even where the study used another organism, and not in the table's order.

Column: fgene-11-00184.nxml--Gene
Caption: filtering as shown in Figure 1D and 17 variants were retained after co-segregation analysis (**Table 2**)  The mutations list after co-segregation analysisSMC6SERPINI2VWA5B2KIAA1109IMPG1SCRIBPCDH15F2NFRKBCNTN1PMELUCHL3VPS13CKIF7SLC12A4LOXHD1CCDC114
Genes (17): BLTP1 CNTN1 F2 IMPG1 KIF7 LOXHD1 NFRKB ODAD1 PCDH15 PMEL SCRIB SERPINI2 SLC12A4 SMC6 UCHL3 VPS13C VWA5B2
